Paper: PMC2373291
Gene lists read by software from the paper's tables and supplementary files (Rummagene). Names were converted to human gene symbols, whatever the organism studied; row order is not kept.

Column: 1742-2094-5-10.nxml--Gene
Genes (6): CCL2, CD33, DBI, IL10, IL1B, TNF
